Paper: PMC11445531
Gene lists read by software from the paper's tables and supplementary files (Rummagene). Names were converted to human gene symbols, whatever the organism studied; row order is not kept.

Column: 41398_2024_3131_MOESM1_ESM.docx-0-Gene_Name
Genes (24): ABCA7 ADAM10 ADAMTS4 ALPK2 APH1B CASS4 CD2AP CD33 CLNK CLU CR1 DSG2 ECHDC3 HLA-DRB1 INPP5D KAT8 MEIOSIN MS4A6A NECTIN2 PICALM PILRA SCIMP SLC24A4 SORL1
